Paper: PMC11675442
Source: Rummagene, which extracts columns of genes from supplementary tables. Genes are given as human symbols even where the study used another organism, and not in the table's order.

Column: genes-15-01500.nxml-Table_1-Gene_ID
Genes (27): ATF3, CASP4, CCL3, CCL4, CCNB1, COX11, CTDSP2, CXCL8, CXCR6, EIF1, GBP5, GNB1, HSF1, HSPD1, IFI16, IFI35, IFNG, IL10, IRF3, MX1, PTGES3, RAF1, RPS17, STAT3, UBC, XAF1, XRCC5
